Gene lists read by software from the paper's tables and supplementary files (Rummagene). Names were converted to human gene symbols, whatever the organism studied; row order is not kept.

Genes (477): ABCA13, ABCA5, ABCC3, ACMSD, ADA2, ADAM7, ADAMTS18, ADCY6, ADGRB3, ADGRD1, ADGRE1, ADGRF4, ADGRG3, ADGRL1, AEBP2, AGBL2, AGPAT3, AHR, AJM1, AKR1C1, ALK, AMHR2, ANKEF1, ANKRD11, ANKRD34B, ANKRD62, APLNR, APOB, ARHGAP10, ARHGAP19, ARHGAP29, ARID1A, ARID5A, ARSG, ASPH, ATG2A, ATP10B, ATP10D, ATP11A, ATP6V1E1, AVPI1, BARX2, BAZ1B, BCKDHB, BEND6, BEST2, BEST4, BLTP2, BPNT2, BRCA2, C16orf96, C1orf141, CA1, CAND1, CAPZA3, CCDC13, CCDC149, CCDC159, CCDC177, CCDC178, CCDC60, CD164L2, CD69, CD93, CDHR5, CEP152, CERS6, CFAP58, CHL1, CHODL, CHRM3, CHSY3, CIMIP2A, CLDN18, CLPTM1, CMTR2, CNDP2, CNNM2, CNPY1, COL22A1, COL6A5, COL9A2, COX5A, CPN2, CPOX, CRACR2B, CRISPLD1, CRKL, CRYBG2, CSMD2, CSN1S1, CTCFL, CTSV, CTSZ, CYP4F8, DCAF17, DCAF5, DCHS1, DCLK2, DCPS, DDX18, DDX23, DDX55, DDX56, DGKQ, DHTKD1, DHX29, DLGAP1, DNAAF8, DNAH17, DNAH8, DOCK10, DOCK2, DPH6, DSC1, DST, DYRK2, EBF1, ECM1, EDN1, EIF4A2, ELOVL2, EPS8L2, ERCC6L2, ERFE, ERP29, EXO1, EXOC3, F11R, FAM110D, FAM90A1, FAT4, FBN2, FBRS, FCRL5, FLRT1, FMO3, FNDC1, FOXRED2, FREM2, FRMD4B, FUT5, FZD10, G3BP2, GABRG1, GALC, GALNT8, GEM, GLG1, GLTPD2, GLYATL1, GMPPA, GPHN, GPLD1, GPR62, GRB2, GRHL1, GRM8, H2AC20, HAVCR1, HBG2, HECW1, HELB, HELQ, HHLA1, HIBCH, HMCN1, HOXD4, HTT, HYDIN, ICA1L, IDH3B, IFNA8, IGDCC4, IL16, INPP1, INTS2, INTS7, ISM1, ITCH, JUP, KANK1, KANK3, KANK4, KBTBD6, KCNA1, KCNB2, KCNH7, KCNK10, KCNMA1, KCNN3, KCNQ5, KDM2A, KHDC4, KHDRBS3, KIAA0930, KIF16B, KIF1B, KIFC3, KLB, KLHDC3, KLK8, KLRG2, KSR1, KYNU, LAMA4, LAMB1, LAMB2, LEMD3, LIG3, LOXL1, LRIF1, LRRC38, LRRC45, LRTM3, LTB4R2, LTBP4, LTN1, LYL1, MAP3K14, MAPK8IP1, MARK3, MBTD1, MELTF, MIB1, MICAL1, MKS1, MLLT1, MNMIP1, MON1A, MON2, MRGPRF, MROH8, MRPS2, MTMR12, MTREX, MTUS1, MUC19, MUC5AC, MYBPC2, MYH10, MYH2, MYH6, MYO16, MYO3A, MYO9A, MYRIP, MYT1L, NAALADL2, NAB2, NATD1, NCOR2, NDUFA2, NEB, NEBL, NELL1, NETO1, NFE2L1, NFKBIZ, NID2, NLRP8, NOTCH1, NOVA2, NOX5, NPAS2, NPC1L1, NPPB, NRG1, NRXN1, NTM, NTSR1, NUMA1, NUTM1, NXPH1, OGDH, OLFM2, OPN1SW, OPRM1, OR10W1, OR11H1, OR13C5, OR2AE1, OR2M4, OR4A15, OR4C45, OR51G1, OR52D1, OR5D14, OR5I1, OR6Q1, OTOG, OTX1, P2RX7, PALM3, PAPPA2, PARP11, PCDH10, PCDH17, PCDH7, PCDHA8, PCNX1, PDE1C, PDE4A, PEX11G, PEX13, PGBD4, PHF21B, PHLPP2, PIEZO1, PIEZO2, PIF1, PIK3CA, PIKFYVE, PITPNM1, PITPNM3, PKD1, PKD1L1, PKHD1L1, PLA2G7, PLA2R1, PLCXD2, PLCXD3, PLEC, PLOD2, PLPBP, PMM2, PNLIPRP2, POLR1C, PPFIBP1, PPHLN1, PPM1H, PPP1R9B, PRAM1, PRDM9, PREP, PREPL, PRKDC, PRKG2, PRKRIP1, PRR12, PSMD1, PTGER3, PTPRD, PUSL1, RAD51AP2, RALGAPA1, RANBP2, RAPGEF1, RAPGEF6, RELN, REV3L, RGPD4, RGS22, RIMS2, RIPK2, RIPOR3, RIPPLY2, RNF20, ROBO1, RPL27A, RPN1, RPS6KA2, SACS, SALL2, SART1, SCAF8, SCD, SCN10A, SCN11A, SCYL1, SEMA4G, SEMA5A, SEMA5B, SEMA6D, SETD1B, SETD2, SEZ6L2, SFPQ, SH3BP5, SIGLEC1, SIGLEC6, SKIC3, SLC12A3, SLC13A4, SLC14A2, SLC15A4, SLC17A5, SLC18A1, SLC22A25, SLC34A2, SLC35F3, SLC39A12, SLC5A5, SLC6A15, SLC6A6, SLC7A10, SLC7A14, SLC8A3, SLCO4C1, SMC4, SMCHD1, SOAT2, SPAST, SPATA31C2, SPIRE1, SPTBN5, SRRT, STAB2, STARD9, SUCO, SUPT16H, SUPT6H, SYNE1, SYNPO2, SYTL2, TACC2, TAF1L, TAF5L, TALDO1, TBC1D31, TBX3, TCF7L2, TDRD6, TFR2, TG, THSD7A, TMEM145, TNC, TNFRSF10A, TNS1, TOP6BL, TP53, TRA2A, TRIM24, TRIM48, TRIM60, TRIP12, TRMT10C, TSHZ1, TSPYL4, TSR1, TTC39B, TTF1, TTLL10, TTLL11, TTN, TUBB6, UBE2J2, UBE3A, UGT1A6, UNC13C, UNC5B, USP12, USP34, VPS39, VWA5B2, WDR90, WNK2, WWP1, XIRP2, YRDC, ZDBF2, ZFHX3, ZFP36L1, ZNF316, ZNF354C, ZNF425, ZNF442, ZNF469, ZNF479, ZNF492, ZNF665, ZNF7, ZNF716, ZNF74, ZNF770, ZSWIM3
Column: jciinsight-9-170423-s041.xlsx-Table_S3-Unnamed_3

Genes (25): AKT1, ALK, AMER1, ARID1A, ATRX, BRAF, BRCA1, BRCA2, CACNA1D, CUX1, DNMT3A, FAT1, FAT4, IRS4, JAK3, KMT2C, LRP1B, MUC16, NF1, SETD1B, TNC, TP53, UBR5, WNK2, ZFHX3
Column: jciinsight-9-170423-s042.xlsx-Fig2A-Gene

Genes (8): ATP10A, ATP10D, NAV3, PLA2R1, STARD9, SVEP1, TP53, ZNF469
Column: jciinsight-9-170423-s042.xlsx-FigS8-Gene

Paper: PMC11143962
